Source: Rummagene, which extracts columns of genes from supplementary tables. Genes are given as human symbols even where the study used another organism, and not in the table's order.

Genes (31): ABCA1, ABCB1, ABCG8, ACE, AGT, ALDH2, APOB, CES1, CETP, CYP2B6, CYP2C9, EDN1, F7, FABP1, FMO3, ITGB3, KDR, LEPR, LPA, NOS3, NPPA, NR3C2, NT5C2, P2RY12, PCSK9, PON1, PTGS1, SCARB1, SH2B3, SLCO1B1, TLR4
Column: main.nxml-Table_1-Genes

Genes (27): ABCA1, ABCB1, ACE, ACE2, ADIPOQ, AGT, APOC1, APOE, ATP2B1, CCND1, CES1, CETP, F2R, IL6, KDR, KL, LIPC, NFE2L2, NOS3, NPC1L1, PON1, PTGS1, PTGS2, SLCO1B1, SREBF1, THBD, TNF
Column: main.nxml-Table_2-Genes

Genes (40): ABCA1, ABCB1, ABCG1, ACE, AGT, APOA1, APOA5, APOB, APOC3, ATP2B1, CD80, CDH13, CELSR2, CES1, CETP, CRP, CYP1A2, CYP2B6, CYP7A1, F3, F7, GALNT2, HMGCR, IL1B, KL, LPA, MME, MMP3, MTTP, NPC1L1, NT5C2, P2RY12, PTGS1, PTGS2, REN, RHOA, SLCO1B1, SORT1, VASP, VEGFC
Column: main.nxml-Table_3-Genes

Paper: PMC11004819
